Paper: PMC10185518
Source: Rummagene, which extracts columns of genes from supplementary tables. Genes are given as human symbols even where the study used another organism, and not in the table's order.

Column: 41598_2023_Article_34954.nxml--Sample; 41598_2023_Article_34954.nxml--Kombucha_products
Caption: K3 kombucha product, while the lowest was found in the control kombucha (K1) (Table **6**)  Ethanol concentrations and total acidities of kombucha products after 14 days of fermentationK1K2K3K4K5K6K7
Genes (5): KRT1, KRT3, KRT4, KRT5, KRT7
